Gene lists read by software from the paper's tables and supplementary files (Rummagene). Names were converted to human gene symbols, whatever the organism studied; row order is not kept.

Genes (11): FOXM1, ALDH1A1, PPP1CA, PDGFB, MINDY1, ITGB1, NUAK2, PTK2, RASSF1, CDC42, GNA13
Column: fonc-12-925278.nxml--Gene
Caption: initiation and progress, but several possible mechanisms have recently been identified (Figure 2 and **Table 1**)  Functions of genes associated with the Hippo-YAP pathwayALDH1CDC42FAKFOXM1GNA13ITGB1LATS1/2MINDY1MST1/2miRNA-217NUAK2NRF2RhoA/B/CRASSF1PDGFBPP1A

Paper: PMC9336529
